Paper: PMC12224918
Source: Rummagene, which extracts columns of genes from supplementary tables. Genes are given as human symbols even where the study used another organism, and not in the table's order.

Column: BST-BST20253015.nxml-Table_1-Readers
Genes (26): ANKFY1, ATXN3, BMERB1, CAPN15, DNAJB2, GGA3, HIP1, MIB2, MINDY1, MINDY3, MORC3, PARP10, PRKCZ, RFC1, RHBDD1, RIOK3, ROCK2, SYN2, TAPBP, UBR4, UCHL5, USP13, USP15, USP48, ZFAND2B, ZFAND5
